Paper: PMC9701758
Gene lists read by software from the paper's tables and supplementary files (Rummagene). Names were converted to human gene symbols, whatever the organism studied; row order is not kept.

Column: 41598_2022_24533_MOESM6_ESM.xlsx-Supplementary_Table1-differentiation-related_genes
Caption: and subset III had 399 DRGs, for a total of 818 DRGs (Supplementary Table **S1**)  Supplementary Tables
Genes (804): A2M ABI3 ACAP1 ACKR3 ACTA2 ACTG2 ACTN1 ADAM19 ADAMTS1 ADAMTS4 ADH7 ADIRF ADM AEBP1 AKAP13 AKR1B10 AKR1C1 AKR1C2 AKR1C3 ALDH3A1 ALOX5AP ANGPT2 ANGPTL2 ANGPTL4 ANKRD44 ANTXR1 ANXA3 ANXA6 ANXA8 ANXA8L1 AOAH AOC3 AP1M2 APOBEC3C APOBEC3G APOD APP AQP1 AREG ARHGAP15 ARHGAP25 ARHGAP4 ARHGAP45 ARHGAP8 ARHGAP9 ARHGDIB ARHGEF1 ARHGEF6 ARID5A ARID5B ARL6IP5 ARPC1A ASPH ASPN ATXN7 AXL BATF BCL11A BEX3 BGN BIN2 BIRC3 BLVRB BTG1 BTG2 C11orf96 C16orf54 C19orf33 C1QTNF1 C1R C1S C4A C4B CA12 CA2 CALD1 CALML3 CAPG CASQ2 CAV1 CAV2 CAVIN1 CAVIN3 CBLB CBLC CBR1 CCDC80 CCL2 CCL3 CCL4 CCL4L1 CCL4L2 CCL5 CCN1 CCN2 CCR6 CCR7 CD151 CD2 CD247 CD248 CD27 CD28 CD37 CD3D CD3E CD3G CD4 CD48 CD5 CD52 CD53 CD59 CD6 CD69 CD7 CD74 CD83 CD84 CD8A CD8B CD9 CD96 CDC42SE2 CDCP1 CDH1 CDH13 CDH3 CDH6 CELF2 CEMIP2 CERS3 CES1 CFAP251 CFB CFH CKMT1A CKMT1B CKS1B CLCA2 CLDN1 CLDN4 CLDN7 CLEC14A CLEC2D CLIC4 CLMB CMTM7 CNIH4 CNN1 CNN3 CNOT6L COA6 COL12A1 COL14A1 COL15A1 COL17A1 COL18A1 COL1A1 COL1A2 COL3A1 COL4A1 COL4A2 COL5A2 COL6A1 COL6A2 COL6A3 CORO1A COTL1 COX7A1 COXFA4L2 CPE CREM CRIP1 CRIP2 CRISPLD2 CRTAM CRYAB CSRNP1 CSRP2 CST3 CST7 CSTA CTHRC1 CTLA4 CTNND1 CTSK CTSL CTSS CTSV CTSW CTTN CXADR CXCL12 CXCL13 CXCL14 CXCR3 CXCR4 CXCR6 CYBA CYBRD1 CYFIP2 CYP2S1 CYP4F11 CYP4F3 CYRIB CYTH4 CYTIP DAB2 DBNDD2 DCN DDR1 DDR2 DDX3X DEF6 DENND1C DEPP1 DHCR24 DIO2 DLC1 DMKN DOCK10 DOCK2 DOCK8 DOK2 DPT DPYSL2 DSC2 DSC3 DSG2 DSG3 DSP DST DSTN DUSP10 DUSP2 DUSP4 EBF1 EDNRA EFEMP1 EFEMP2 EFNA1 EHD2 EHF ELF1 ELF3 EMB EML4 EMP1 ENG ENTPD1 EPAS1 EPCAM EPS8 ESAM ESD ESRP1 ETS1 EVI2A EVI2B EVL EZR F11R FABP5 FAM13C FAP FBLN1 FBLN2 FBLN5 FBN1 FCER1G FCMR FERMT2 FERMT3 FGD3 FGF7 FGFBP1 FGFBP2 FHL1 FHL2 FHL5 FILIP1L FKBP9 FMOD FN1 FNBP1 FOSB FRMD6 FRZB FSTL1 FXYD3 FYB1 FYN GADD45B GALM GALNT3 GASK1B GATA3 GBP5 GEM GGT5 GIMAP7 GJA4 GJB2 GJB3 GJB5 GJB6 GLRX GLT8D2 GMFG GNG11 GNG12 GNG2 GNLY GPC3 GPNMB GPR171 GPR183 GPR65 GPR87 GPSM3 GPX2 GPX3 GRHL2 GSN GSTA1 GSTA4 GSTM1 GUCY1A1 GUCY1B1 GYPC GZMA GZMB GZMH GZMK H1-0 HAVCR2 HCAR2 HCLS1 HCST HERPUD1 HEYL HLA-DPA1 HLA-DPB1 HLA-DRB1 HLA-DRB5 HLA-E HMGA1 HSPB1 HSPB6 HSPB8 ICAM3 ICOS ID1 ID2 ID3 IDH1 IDS IER3 IFI27 IFITM2 IFITM3 IFNG IGF2 IGFBP3 IGFBP4 IGFBP5 IGFBP6 IGFBP7 IGFLR1 IGLL5 IKZF1 IKZF3 IL10RA IL20RB IL21R IL2RA IL2RB IL2RG IL32 IL6 IL7R INHBA INPP5D INSR IPCEF1 IRAG2 IRF1 IRF4 IRF6 ISG20 ISLR ITGA4 ITGA6 ITGA7 ITGAL ITGB2 ITGB4 ITGB8 ITK ITM2A JAG1 JAK3 JAML JPT1 JUNB JUND JUP KANK2 KIAA1217 KLF5 KLF6 KLK10 KLK5 KLK6 KLK8 KLRD1 KLRK1 KMT2E KRT14 KRT15 KRT16 KRT17 KRT18 KRT19 KRT5 KRT6A KRT6B KRT6C KRT8 KRTCAP3 LAD1 LAMA3 LAMA4 LAMB1 LAMB2 LAMB3 LAMC2 LAPTM5 LAT LAX1 LBH LCK LCP1 LCP2 LEPROTL1 LGALS1 LGALS3BP LGALS7 LGALS7B LHFPL6 LIMA1 LIMD2 LIME1 LMCD1 LMOD1 LPXN LSP1 LTB LTBP1 LTBR LUM LY6D LY9 LYPD3 MAGEA1 MAGEA3 MAGEA4 MAGEA6 MANBAL MAP1B MAP4K1 MAPRE2 MCAM MDK MFAP2 MFAP4 MFGE8 MFNG MGAT4A MGP MMP2 MOCS1 MPHOSPH6 MPZL1 MPZL2 MRGPRF MSRB3 MT1E MT1M MT1X MTUS1 MUSTN1 MXRA8 MYADM MYC MYH11 MYL9 MYLK MYO1F MYO1G MZB1 NCF4 NEFL NFIA NFIB NHERF1 NID1 NKG7 NME1 NME2 NNMT NPIPB3 NQO1 NR4A1 NR4A2 NR4A3 NRIP2 NRP1 NTRK2 NUPR1 OCIAD2 OLFML2B OLFML3 OSGIN1 P2RY10 P4HA2 PALLD PARP15 PARP8 PARVG PBX4 PBXIP1 PCDH18 PCOLCE PDCD1 PDCD4 PDE4B PDGFA PDGFRA PDGFRB PDGFRL PDK4 PDLIM1 PDLIM3 PDLIM4 PDPN PDZK1IP1 PERP PFKFB3 PFN2 PGD PGF PGRMC1 PHGDH PHLDB2 PIK3IP1 PIM2 PIP4K2A PKIG PKP1 PKP3 PLAC9 PLAU PLEK PLEK2 PLN PLPP2 PLPP3 PLS3 PLVAP PMAIP1 PMP22 PODN POLD2 POSTN PPIC PPL PPP1R14A PPP1R16B PRAME PRDM1 PRELP PRF1 PRKCB PRKCH PRRX1 PRSS23 PRSS8 PRXL2A PTGER4 PTGFRN PTGR1 PTHLH PTK2 PTK2B PTK7 PTP4A3 PTPN22 PTPN7 PTPRC PTPRCAP PTPRF PTPRS PTTG1 PYHIN1 RAB13 RAB25 RAB31 RAB34 RAB38 RAC2 RAMP2 RAMP3 RAPGEF6 RARRES2 RASD1 RASSF5 RBMS3 RBP1 RCN3 RCSD1 REEP4 RGCC RGS1 RGS16 RGS2 RGS5 RHOF RHOH RIN2 RIPOR2 RNASE4 RNASET2 RND3 RNF125 RNF19A RTL8A RUNX3 S100A13 S100A14 S100A16 S100A2 S100A4 S100A8 S100A9 S1PR1 SAA1 SAMSN1 SARAF SASH3 SATB1 SCD SCPEP1 SDC1 SELENOM SELENOP SELL SELPLG SEMA4D SEPTIN1 SEPTIN4 SEPTIN6 SERINC2 SERPINB5 SERPINB9 SERPINE1 SERPINF1 SERPING1 SERPINH1 SFN SFRP2 SGCA SGCE SH2D1A SH2D2A SH3BGRL3 SH3KBP1 SIRPG SIT1 SKAP1 SLA SLA2 SLAMF6 SLAMF7 SLC2A1 SLC2A3 SLC38A1 SLC7A5 SLC7A8 SLPI SMAP2 SMCHD1 SMOC2 SNAI2 SNCG SOD3 SORBS1 SOX15 SPARC SPARCL1 SPINT1 SPINT2 SPOCK2 SPP1 SQLE SRGN ST6GALNAC2 STAP2 STAT4 STK17B STK4 STON2 STXBP2 SULF1 SUSD2 SUSD3 SYNPO2 SYTL3 TACSTD2 TAGAP TAGLN TARP TAX1BP3 TBC1D10C TCEAL9 TCF4 TENT5C TFAP2C TFPI TGFB1I1 TGFBI TGM2 THBS1 THBS2 THEMIS THOC3 THY1 TIGIT TIMP1 TIMP2 TIMP3 TK1 TKT TM4SF1 TMEM204 TMEM98 TMPRSS4 TMSB4X TNC TNF TNFAIP3 TNFAIP6 TNFRSF12A TNFRSF18 TNFRSF1A TNFRSF1B TNFRSF21 TNFRSF4 TNFRSF9 TNS1 TNS2 TOX TP63 TPD52L1 TPM1 TPM2 TPSB2 TRAF3IP3 TRAT1 TRIM16 TRIM29 TSC22D1 TSC22D3 TSKU TSPAN4 TSPAN6 TSPYL2 TSTD1 TUBA4A TUBB6 TXNIP TYROBP UCHL1 UCP2 UGT1A6 VAMP5 VAMP8 VCAM1 VCAN VCL VIM VSNL1 WIPF1 WWTR1 YBX3 YPEL5 ZAP70 ZBTB16 ZC3HAV1 ZEB2 ZFP36 ZFP36L2 ZNF331
